Gene lists read by software from the paper's tables and supplementary files (Rummagene). Names were converted to human gene symbols, whatever the organism studied; row order is not kept.

Genes (9): ACTB CD36 CPT1A FASN FLAD1 HMGCR SCD SREBF1 SREBF2
Column: 41467_2025_56458_MOESM1_ESM.pdf-4-Genes

Genes (5): FASN FLAD1 HMGCR SCD SREBF1
Column: 41467_2025_56458_MOESM4_ESM.xlsx-Fig_5-Unnamed_1

Paper: PMC11785949
